Paper: PMC8158516
Gene lists read by software from the paper's tables and supplementary files (Rummagene). Names were converted to human gene symbols, whatever the organism studied; row order is not kept.

Column: vaccines-09-00520.nxml--Upregulated_Transcripts_on_Days_5_and_7_Post-Challenge
Caption: of particular interest in the context of adaptive viral T-cell immunity (Table 1 and **Table 2**)  Differentially regulated genes in BAL cells obtained from SARS-CoV-2-challenged vaccinated versus control macaquesGene IDCD28IL1RAPIL1R2HLA-DRA2HLA-DMALY96CTSCTyroBP
Genes (9): CD74, CD99, CX3CL1, HLA-DMA, HLA-DMB, HLA-DQA1, HLA-DQB1, HLA-DRA, TAPBP

Column: vaccines-09-00520.nxml--Unnamed_3
Genes (7): CD28, CTSC, HLA-DMA, HLA-DRA, IL1R2, IL1RAP, LY96

Column: vaccines-09-00520.nxml--Downregulated_Transcripts_on_Days_5_and_7_Post-Challenge
Genes (8): CCR1, CD274, CD80, CXCL8, DPP4, IFNA2, IFNGR2, IL21
